Gene lists read by software from the paper's tables and supplementary files (Rummagene). Names were converted to human gene symbols, whatever the organism studied; row order is not kept.

Genes (196): A4GALT ABCC6 ABCG1 ABHD5 ACKR3 ACOT11 ADAM8 ADAMTS17 ADSS1 AFMID AKAP6 ALDH1B1 ALOX15B ALOX5 ANG AOX1 ARL4C ATG2A ATOH8 ATP2A3 BASP1 BCL2L11 BEX1 BMF BMP6 BTG1 C1QTNF6 CA2 CADM4 CBX7 CCDC69 CCND1 CD180 CD1D CD244 CD300E CD72 CD86 CDC6 CDKN1B CDKN1C CHMP1B CLEC1A COL23A1 COLGALT2 CREBRF CREM CSF3R CST7 CTPS1 CXCL16 CXCL5 CXCR4 CYRIA CYTIP DCLK2 DDIAS DDIT4 DGKE DKK2 DLL1 DNAH17 DNAJC5B DRC10 EFEMP2 ELOVL3 EPHB4 EVI2A FAM110B FAM81A FAXDC2 FBXO32 FCGR2A FOXO1 FOXP4 FPR1 FPR2 FZD4 GLT1D1 GPR155 GPR157 GPR183 GRAMD1B GSR H2AC6 HAL IL18BP IL1R1 IRS2 ITGAE KIZ KLHDC8B LEP LIPN LMTK1 LONRF1 MAMLD1 MANBA MAP3K7CL MET MFAP5 MS4A14 MS4A7 MST1 MX2 MYADM MYC MYCL NAMPT NCAM1 NEDD9 NLGN2 NOTCH3 NT5E PADI2 PAICS PCSK4 PDCD4 PDE2A PDE4D PELI2 PHF1 PIK3IP1 PLCB1 PLSCR1 PMEPA1 PPARG PPIL1 PPT2 PTPRN PUM3 PVR RAB37 RBMS2 RBP1 RGMA RGS2 RGS9 RNF128 RUNX2 SATB1 SEL1L3 SEMA4B SEMA4C SEMA5A SEMA6B SERINC2 SIDT1 SIPA1L1 SIRPB2 SLC16A10 SLC17A9 SLC44A1 SLC7A5 SMOX SMPDL3A SORL1 SPP1 SPRED1 SQLE SRGN ST6GALNAC2 STAT4 SULF2 SYTL3 TBL1X TBX19 TFPI TGFBI THBD THBS1 THEMIS2 TIFAB TIMM21 TMEM130 TMEM178A TMEM71 TNFRSF8 TSPYL2 TTYH2 UBASH3B ULK1 VCAM1 VCAN VEGFA VNN1 VNN2 VSIR WBP1L WDR59 WIPI1 YPEL1 ZMYND15 ZNF331 ZNF385A ZSCAN18
Column: ppat.1011495.s005.xlsx-Effect_of_Acidosis_Uninfected_-Gene
Caption: analysis was performed between conditions as shown in Fig 1C Full gene lists in **S1 Dataset**  File containing lists of differentially expressed genes in each analysis performed.(XLSX)  Click here for additional data file

Paper: PMC10355421
